Paper: PMC7718027
Gene lists read by software from the paper's tables and supplementary files (Rummagene). Names were converted to human gene symbols, whatever the organism studied; row order is not kept.

Column: DataSheet_1.docx-0-Gene
Caption: the 113 ferroptosis related genes were included in the analysis, and are provided in **Supplementary Table 1**  Click here for additional data file
Genes (38): ATF4, ACSL1, ATP5MC3, CD44, CS, ACSL4, ELAVL1, AKR1C2, ABCC1, ACSF2, AKR1C3, CISD1, CRYAB, CDKN1A, ALOX15, ACACA, ATG7, EMC2, EGLN1, CYBB, CP, ACSL3, CFTR, CBS, AKR1C1, ALOX12, ALOX15B, ACSL6, ACO1, CDKN2A, AURKA, BAP1, ANO6, CHAC1, ACSL5, BECN1, ATG5, DPP4

Column: DataSheet_1.docx-0-Gene_1
Caption: the 113 ferroptosis related genes were included in the analysis, and are provided in **Supplementary Table 1**  Click here for additional data file
Genes (37): GSS, HMGCR, FADS2, HSPB1, MDM2, G6PD, EPAS1, MIF, GCLM, KEAP1, ITGA6, LOX, HMOX1, FTH1, LAMP2, FH, GOT1, GPX4, FDFT1, MAP1LC3C, FANCD2, MAP1LC3A, GLS2, IREB2, LPCAT3, HELLS, FTL, GCLC, HMGB1, MAP1LC3B, HSPA5, G3BP1, MAP3K5, MAPK1, HILPDA, MT1G, HSBP1

Column: DataSheet_1.docx-0-Gene_2
Caption: the 113 ferroptosis related genes were included in the analysis, and are provided in **Supplementary Table 1**  Click here for additional data file
Genes (37): SLC7A11, SLC40A1, TF, SLC39A14, RPL8, PCBP2, ZEB1, PRNP, PTGS2, NQO1, TP63, NFE2L2, PEBP1, PRKAA2, TP53, PGD, NCOA4, SLC39A8, TFRC, SLC3A2, OTUB1, STEAP3, MYC, PHKG2, SOCS1, MUC1, PRKAA1, SLC11A2, VDAC2, SAT2, SLC1A5, SAT1, PCBP1, VDAC3, SQLE, RB1, NFS1
